Paper: PMC10836680 (part 1 of 5)
Gene lists read by software from the paper's tables and supplementary files (Rummagene). Names were converted to human gene symbols, whatever the organism studied; row order is not kept.

Column: pone.0296511.s005.xlsx-BRCA_vs_AdiposeTissue-HugoSymbol
Genes (665): AAGAB ABCA1 ACKR1 ACKR3 ACKR4 ADAM2 ADCY2 ADCY3 ADCY9 ADM2 ADRB1 ADRB2 ADRB3 AFP AGR3 AGRP AGTR2 AIRE AJUBA AKAP5 ALCAM AMHR2 ANO2 ANXA1 AP2B1 AP2S1 APH1A APOB APOBR ARC ASTL ASXL2 ATAD1 ATAD2 AZIN2 B3GALT5 BCAM BCL10 BECN2 BEX3 BFAR BIRC3 BMP10 BMP3 BMP6 BMX BTLA C1QBP C5AR1 C5AR2 CA6 CA9 CABP1 CALCR CALR CBLN1 CCKAR CCKBR CCL1 CCL14 CCL15 CCL16 CCL19 CCL21 CCL23 CCL25 CCL28 CCL5 CCN1 CCN5 CCR10 CCR2 CCR3 CCR4 CCR5 CCR6 CCR7 CCR8 CCRL2 CD163 CD180 CD19 CD1A CD1B CD1C CD2 CD209 CD22 CD24 CD248 CD27 CD276 CD33 CD36 CD3D CD3E CD3G CD44 CD46 CD48 CD5L CD6 CD74 CD80 CD86 CD8A CD8B CDH3 CEACAM5 CEACAM6 CFLAR CGB3 CHMP5 CHST4 CLCN3 CLDN4 CLDN6 CLIC6 CNIH2 CNIH3 CNIH4 CNOT1 CNOT6 CNOT9 CNPY3 CNR1 CNR2 CNTFR COPA COPB2 COPE COPG1 COPG2 COPZ1 CORT CR1 CR2 CREB3 CRHBP CRIPTO CRYM CSF1 CSN2 CSPG4 CTLA4 CXCL2 CXCL3 CXCL6 CXCL9 CXCR1 CXCR2 CXCR3 CXCR4 CXCR6 DAB2 DACT2 DAXX DCAF6 DCDC2 DCTN4 DCTN5 DDB1 DDR1 DDR2 DEDD2 DHX58 DLG1 DLK1 DLL1 DLL3 DLL4 DRD2 ECE2 EDA EDAR EDF1 EDN1 EDN2 EDN3 EDNRB EFNA1 EFNA2 EFNA3 EFNA4 EFNA5 EFNB1 EFNB3 EFR3A EFR3B ENAH ENG ENPP3 EPCAM EPHA1 EPHA5 EPHA6 EPHA7 EPHA8 EPHB1 EPHB2 EPHB3 EPHB4 EPOR EPS8 ERBB2 ERBB3 ERBB4 ERBIN ESPN EVL F3 FABP4 FADD FAF1 FAP FBLN5 FCAR FCRL1 FCRL2 FCRL3 FCRL4 FCRL5 FEM1B FES FFAR3 FFAR4 FGF10 FGF19 FGF2 FGF21 FGF3 FGF4 FGF5 FGF6 FGF7 FGF8 FGF9 FGFR2 FGFR3 FGFR4 FGR FKBP3 FKBP4 FKBP5 FLRT3 FLT3 FOLH1 FOLR1 FOLR2 FPR1 FPR2 FPR3 FRS2 FSHB FSHR FUT3 FYN FZD1 FZD10 FZD2 FZD3 FZD4 FZD6 FZD7 FZD8 FZD9 GALP GALR1 GALR3 GGA2 GHRHR GHSR GIP GIPR GLP1R GLP2R GLRA2 GLRA3 GLRB GNA13 GNAI1 GNAI3 GNAT3 GNRHR GPC2 GPC3 GPHB5 GPM6A GPR12 GPR17 GPR18 GPR26 GPR31 GPR37 GPR39 GPR4 GPR55 GPR6 GPR87 GRB2 GREB1 GRHL2 GRIA1 GRIA2 GRIA4 GRID2 GRIK1 GRIK3 GRIK4 GRIP1 GRIP2 GRK5 GRK6 GRM2 GRM4 GRM8 GRP GRPR HAP1 HCAR1 HCAR2 HCAR3 HEBP1 HELZ2 HMGB2 HRH2 HRH3 HYOU1 IAPP ICAM3 IFIH1 IFT43 IGF1R IGSF1 IL17C IL1R1 IL1R2 IL21R IL2RB IL2RG IL33 IL3RA ILDR1 INSL5 INSR IPO4 IPO7 IPO9 IRF7 IRF9 IRS4 ITGAV ITPR1 ITPR2 IVD KCNA2 KCND2 KCNJ6 KCNK1 KCNK2 KCNQ2 KCNT1 KCNT2 KCTD8 KDR KISS1 KIT KLK14 KLRG2 LAMP1 LAMP2 LAMP3 LCK LEP LGR6 LIFR LIMS2 LIN7C LINGO1 LMTK3 LPAR1 LPAR2 LPAR3 LPAR5 LRP1 LRRC15 LY6E LY75 LYPD1 LYPD3 LYPD6 MARCO MASP1 MC3R MC4R MCHR1 MED1 MED13 MED14 MED24 MED31 MERTK MIB1 MMRN1 MOAP1 MRAP MRAP2 MS4A1 MS4A3 MSMB MST1R MT1A MUC1 MUC4 MUC5AC MYD88 MYH14 MYO6 NCOA2 NCOA4 NCOA5 NCOA6 NCOR1 NECTIN4 NENF NET1 NETO2 NEU1 NEU2 NGF NLRC3 NMB NMBR NMU NMUR1 NOS3 NOTUM NPFF NPS NPSR1 NPTN NPTX1 NPTXR NPW NPY NPY1R NPY2R NPY4R NR0B1 NR0B2 NR1H4 NR2E3 NR2F6 NR4A1 NR5A2 NRG1 NRG2 NRG3 NRIP1 NSF NTRK1 NUCLEOLIN NXPH1 NXPH4 OLR1 P2RX1 P2RX2 P2RX4 P2RX6 P2RY2 P2RY6 PAGR1 PAK4 PAK5 PALM PAQR5 PAQR6 PAQR7 PATE4 PDPK1 PDYN PELP1 PER1 PLAC1 PLIN3 PNOC PPARG PPID PRAME PREX2 PRG4 PRLHR PRLR PROK2 PROM1 PRR7 PSCA PTAFR PTH1R PTH2R PTK7 PYY QRFPR RAB26 RAMP1 RAMP2 RAN RARA RARB RARG RBAK REEP1 REEP4 REEP5 REEP6 REPS1 RET RFFL RGP1 RGS1 RHOC RHOD RIGI RIPK2 RNF34 RNF43 ROBO2 ROBO3 ROBO4 ROR2 RSPO1 RSPO2 RSPO3 RSPO4 RTP1 RTP3 RTP4 RXFP1 RXFP2 RXRG RYR1 RYR2 S1PR1 S1PR3 S1PR5 SAA1 SCRT2 SCTR SDC1 SFRP1 SFRP2 SGK2 SGK3 SHB SHH SIN3A SKIL SLAMF6 SLAMF7 SLC34A2 SLC39A6 SLC3A2 SLC44A4 SLIT1 SLIT3 SLITRK6 SMO SMS SNTG1 SNTG2 SNX27 SNX4 SOCS3 SRC SRR SSR1 SSR2 SSR3 SSR4 SSTR2 STAB1 STAB2 STAM2 STAT1 STIP1 STK4 STRN STYK1 SURF4 SYNE4 SYT1 SYTL1 TAAR1 TAAR6 TACSTD2 TAF4 TAMALIN TBL1X TBL1Y TEK TFRC TGFA TGFB2 TLR1 TLR3 TLR4 TLR5 TLR7 TMED2 TMED9 TMEFF2 TNFRSF17 TNFRSF8 TPBG TRAF2 TRAF4 TRH TRPC1 TRPC4 TRPC6 TRPC7 TRRAP TSHB TWSG1 TYRO3 UBE3A UCN2 UCN3 UFL1 UNC5A UNC5B UNC5C USH1C UTS2B VAMP7 VAMP8 VCP VDR VEGFA VEGFD VIP VPS4B VTA1 WASF3 WDR35 WHRN WIPF2 WNT11 WNT16 WNT2 WNT3 WNT3A WNT4 WNT5A WNT5B WNT7A WNT7B WNT9A WNT9B XCL1 XCL2 XCR1 XIAP XK XPR1

Column: pone.0296511.s005.xlsx-BRCA_vs_AdrenalGland-HugoSymbol
Genes (677): AAGAB ABCA1 ACE ACKR1 ACKR2 ACKR3 ACVR1 ADAM2 ADCY2 ADCY9 ADM2 ADRB1 ADRB2 ADRB3 AFP AGR3 AGRP AGTR2 AHR AIRE AJUBA AKAP5 ALCAM AMHR2 ANO2 ANPEP ANXA1 ANXA2 AP2B1 APH1A APOB APOBR APOE ARC ARRB1 ASTL ATAD2 B3GALT5 BCAM BCAR3 BCL10 BECN2 BFAR BID BIRC3 BLK BMP10 BMP5 BMX BOK BTK BTLA C5AR2 CA6 CA9 CABP1 CALCA CALCB CALCR CALR CASR CAV3 CCKAR CCKBR CCL1 CCL14 CCL15 CCL16 CCL19 CCL20 CCL23 CCL25 CCL27 CCL28 CCL5 CCL8 CCR1 CCR2 CCR3 CCR4 CCR5 CCR6 CCR7 CCR8 CCR9 CCRL2 CD163 CD180 CD19 CD1A CD1B CD1C CD2 CD209 CD24 CD244 CD248 CD27 CD28 CD36 CD37 CD3D CD3E CD3G CD4 CD44 CD48 CD6 CD69 CD70 CD74 CD79B CD80 CD81 CD86 CD8A CD8B CD99 CDH3 CDH6 CDON CEACAM5 CEACAM6 CHMP3 CLDN4 CLDN6 CLIC6 CNIH2 CNIH3 CNIH4 CNOT6 CNPY3 CNR1 CNR2 COMP COPA COPB2 COPG1 COPZ1 CR2 CRHBP CRIPTO CRY1 CRYM CSF3R CSN2 CSPG4 CTLA4 CXCL5 CXCL6 CXCL9 CXCR1 CXCR3 CXCR6 DAB2 DACT2 DAPK1 DAPK2 DCDC2 DCTN5 DDR1 DDR2 DLG1 DLG2 DLG4 DLK1 DLL3 DLL4 DOCK3 EDA EDAR EDN1 EDN2 EDN3 EDNRA EDNRB EFNA1 EFNA2 EFNA3 EFNA4 EFNA5 EFNB2 EFNB3 EFR3A EMSY ENAH ENPP3 ENPP4 ENY2 EPCAM EPGN EPHA1 EPHA3 EPHA4 EPHA6 EPHA7 EPHB2 EPHB3 EPOR EPS8 ERBB2 ERBB3 ERBB4 ERBIN ESPN EVL FABP4 FADD FAF1 FAP FBN1 FCER2 FCHO1 FCRL1 FCRL2 FCRL3 FCRL4 FCRL5 FEM1B FFAR1 FFAR2 FFAR3 FFAR4 FGF1 FGF10 FGF19 FGF2 FGF20 FGF21 FGF3 FGF4 FGF5 FGF6 FGF7 FGF8 FGF9 FGFR1 FGFR3 FKBP3 FKBP4 FLNA FLRT3 FLT3 FOLH1 FOLR1 FPR3 FRS2 FSHB FSHR FUT3 FXYD5 FYN FZD1 FZD10 FZD2 FZD3 FZD5 FZD6 FZD7 FZD8 FZD9 GAB2 GALP GALR1 GDF6 GHSR GIP GIPR GLP1R GLRA1 GLRA2 GLRA3 GLRB GNA13 GNA14 GNA15 GNAI1 GNAI3 GNAT3 GPC2 GPC3 GPER1 GPNMB GPR12 GPR17 GPR18 GPR26 GPR31 GPR35 GPR37 GPR39 GPR55 GPR6 GPR61 GPR78 GPR84 GPR87 GRB2 GREB1 GRHL2 GRIA1 GRIA2 GRIA3 GRID2 GRIK1 GRIK3 GRIK4 GRIP1 GRIP2 GRK6 GRM2 GRM3 GRM4 GRM5 GRM7 GRM8 GRP GRPR GULP1 HCAR1 HCAR2 HCAR3 HCST HELZ2 HGF HIP1 HMGB1 HMGB2 HRG HRH1 HYOU1 IAPP ICAM1 ICAM3 IFIH1 IGF1R IGSF1 IL17C IL1B IL1R1 IL1R2 IL21R IL23A IL2RB IL2RG IL3 IL3RA IL5RA ILDR1 IPO5 IPO7 IPO9 IRF1 IRF7 IRS4 ITK JAG1 JAML KAT2A KAT6A KCNA1 KCND2 KCNJ6 KCNK1 KCNK2 KCNQ1 KCNQ2 KCNQ3 KCNQ4 KCNT2 KCTD8 KISS1 KIT KLK14 KLRB1 KLRD1 KLRF1 KLRF2 KLRG2 LAMP1 LAMP2 LAMP3 LCK LDLR LEP LGI1 LGR6 LIN7A LINGO1 LIPI LMTK3 LPAR2 LPAR3 LPAR4 LPAR5 LRP1 LRRC15 LRRC4 LY6E LY6H LY75 LY9 LYN LYNX1 LYPD1 LYPD3 LYPD6 MAL MAML2 MASP1 MC4R MC5R MCHR1 MED1 MED13 MED14 MED17 MERTK MET MIB1 MIB2 MRAP MS4A1 MS4A7 MSLN MSMB MSRB3 MST1R MT1A MUC1 MUC16 MUC4 MUC5AC MYD88 MYH14 MYLIP MYO6 MYO7A NCAM1 NCK1 NCK2 NCOA2 NCOA4 NCOA5 NCOA6 NCOR1 NECTIN4 NENF NET1 NETO2 NLRC3 NLRP3 NLRP9 NMBR NMU NOTCH3 NOTUM NPS NPSR1 NPTX1 NPW NPY NPY1R NPY2R NR0B1 NR0B2 NR1H4 NR2E3 NR2F6 NR4A1 NR4A2 NR5A2 NRBF2 NRG1 NRG2 NRG4 NRIP1 NSG1 NT5E NTRK1 NTRK2 NUCLEOLIN NXPH1 NXPH2 NXPH4 OLR1 OTOF OXGR1 P2RX2 P2RX4 P2RX6 P2RY2 P2RY4 P2RY6 PAGR1 PAK4 PAK5 PAQR5 PAQR6 PAQR7 PAQR9 PATE4 PDYN PEA15 PENK PER1 PER2 PILRB PLA1A PLAC1 PLCE1 PLCG2 PMEL PNOC PODXL PORCN PPARG PRAME PREX2 PRLHR PRLR PROK1 PROM1 PROX1 PSCA PTAFR PTH1R PTH2R PTK7 PYY RAB26 RAB7B RACK1 RAMP1 RAMP2 RAPSN RARA RARG RBAK REEP1 REEP3 REEP4 REEP5 REPS1 RET RFFL RGMB RGS1 RGS2 RGS20 RHOC RHOD RIC3 RIGI RIPK2 RNF34 ROBO2 ROBO3 ROR1 RORA RSPO1 RSPO3 RSPO4 RTP1 RTP3 RTP4 RXFP1 RXFP2 RYR1 RYR2 S1PR2 S1PR4 S1PR5 SAA1 SCRT2 SCTR SDC1 SFRP1 SFRP2 SGK3 SHB SHC2 SHC3 SHH SIN3A SKIL SLAMF6 SLAMF7 SLC34A2 SLC39A6 SLC44A4 SLIT1 SLIT2 SLITRK6 SMO SNTB1 SNX27 SSR1 SSR2 SSR3 SSTR2 STAB1 STAT1 STEAP1 STK4 STRN STYK1 SYNE4 SYT1 SYTL1 TAAR2 TAAR6 TACSTD2 TBL1Y TFRC TGFA TGFB2 TLR1 TLR5 TLR7 TLR8 TLR9 TM4SF1 TMED2 TMED9 TMEFF2 TMIE TNFRSF17 TNFRSF8 TNFSF8 TPBG TRAF2 TRAF4 TRAF5 TRAK1 TRH TRIP4 TRPC3 TRPC6 TRPC7 TSHB TWSG1 TXK UBE3A UCN2 UCN3 UNC5B USH1C UTS2B VAMP8 VASP VEGFD VIP VIPR1 VIPR2 VPS4B VTA1 WASF3 WFS1 WHRN WIPF2 WIPI1 WNT11 WNT2 WNT3 WNT3A WNT5A WNT5B WNT6 WNT7A WNT7B WNT9A XCL1 XCL2 XCR1 XIAP XPR1

Column: pone.0296511.s005.xlsx-BRCA_vs_Bladder-HugoSymbol
Genes (571): AAGAB ACE ACVR1 ADAM2 ADM2 ADRB3 AFP AGR3 AIRE AJUBA AKAP5 ALCAM ANPEP ANXA2 AP2B1 AP2S1 APH1A APOC3 APOE ARC ARRB1 ASTL ATAD2 AZIN2 B3GALT5 BCAM BCL10 BECN2 BFAR BIRC2 BIRC3 BMP10 BMP3 BMP5 BTK BTLA C1QBP C5AR2 CA6 CA9 CABP1 CALCR CALR CASR CAV3 CCKAR CCKBR CCL1 CCL14 CCL15 CCL16 CCL19 CCL23 CCL25 CCL28 CCL5 CCL8 CCR1 CCR10 CCR2 CCR4 CCR5 CCR6 CCR7 CCR8 CD163 CD180 CD1A CD1B CD1C CD2 CD22 CD24 CD276 CD28 CD36 CD37 CD3D CD3E CD3G CD4 CD44 CD48 CD6 CD70 CD74 CD80 CD86 CDH3 CDON CEACAM5 CEACAM6 CHMP5 CHST4 CLCN3 CLDN18 CLDN6 CLIC6 CMKLR2 CNIH2 CNIH3 CNIH4 CNOT6 CNOT9 CNPY3 CNR1 CNR2 COMP COPA COPB2 COPE COPG1 COPG2 COPZ1 CR2 CREB3 CRY1 CRYM CSF1R CSN2 CSPG4 CTLA4 CXCL5 CXCL9 CXCR2 CXCR3 CXCR4 DAXX DCAF6 DCDC2 DCTN3 DCTN4 DCTN5 DDB1 DDR1 DLG2 DLK1 DLL1 DLL3 DOCK3 DRD1 DRD2 DRD3 DRD5 DTNA ECE2 EDAR EDF1 EDN1 EDN2 EDN3 EDNRB EFNA1 EFNA3 EFNA4 EFNA5 EFNB2 EFNB3 EFR3A EFR3B ENAH ENPP3 ENPP4 ENY2 EPCAM EPGN EPHA2 EPHA5 EPHA7 EPHA8 EPHB2 EPHB3 EPHB4 EPS8 ERBB2 ERBB3 ERBB4 ESPN EVL EYA4 F3 FADD FAP FBLN5 FBN1 FCHO1 FCRL1 FCRL3 FCRL4 FFAR2 FFAR4 FGF1 FGF10 FGF19 FGF21 FGF23 FGF3 FGF4 FGF5 FGF6 FGF7 FGF9 FGFR2 FGFR3 FGFR4 FKBP3 FKBP4 FKBP5 FLNA FLT3 FOLH1 FOLR1 FPR3 FRS2 FSHB FSHR FXYD5 FZD1 FZD2 FZD8 FZD9 GHRHR GHSR GIP GIPC3 GLP1R GLP2R GLRA2 GLRA3 GLRB GNA13 GNAI1 GNAI3 GNAT3 GPC3 GPHB5 GPM6A GPNMB GPR12 GPR17 GPR18 GPR26 GPR31 GPR32 GPR34 GPR6 GPR84 GPR87 GRB2 GREB1 GRHL2 GRIA1 GRIA2 GRIA3 GRIA4 GRID1 GRIK3 GRIK4 GRIK5 GRK6 GRM4 GRM5 GRM7 GRP GRPR HCAR1 HCAR3 HCK HCST HEBP1 HELZ2 HGF HIP1 HMGB2 HMOX1 HPSE HYOU1 IAPP ICAM1 ICAM3 IFIH1 IGF1R IGF2 IGSF1 IHH IL1B IL1R2 IL21R IL2RA IL2RB IL2RG IL3 IL33 ILDR1 IPO4 IPO9 IRF1 IRF7 IRF9 IRS4 ITGAV ITPR2 ITPR3 KAT6A KCNA1 KCND2 KCNJ6 KCNK1 KCNK2 KCNQ2 KCNQ3 KCNQ4 KCNT1 KCNT2 KCP KCTD8 KLK14 KLRG2 LAIR1 LAMP1 LAMP2 LAMP3 LCK LEP LGR5 LGR6 LIMS2 LIN7C LINGO1 LIPI LMTK3 LPAR4 LRRC15 LRRC4 LY6E LY6H LY75 LYN LYPD1 LYPD6 MAL MASP1 MC5R MCHR1 MED1 MED13 MED24 MERTK MIB1 MIB2 MMRN1 MS4A1 MS4A7 MSLN MSMB MSRB3 MUC1 MUC16 MUC4 MUC5AC MUSK MYD88 MYH14 MYO6 NCAM1 NCOA5 NCOA6 NCOA7 NECTIN4 NENF NET1 NETO2 NEU1 NEU2 NGF NLGN2 NLRP3 NLRP9 NMBR NMS NMU NMUR1 NOTCH3 NPAS2 NPW NPY1R NPY2R NPY5R NR0B1 NR1H4 NR2F6 NR4A1 NR4A2 NRBF2 NRG2 NRG3 NRG4 NRIP1 NRP1 NRP2 NSF NSG1 NTRK2 NUCLEOLIN NXPH1 NXPH2 NXPH4 OLR1 OXER1 P2RX1 P2RX4 P2RX6 P2RY1 P2RY2 P2RY6 PAK4 PAQR5 PAQR8 PDYN PEA15 PENK PER1 PEX14 PEX19 PLA1A PLAC1 PLCE1 PLIN3 PNOC PNRC2 PODXL PPARG PPID PRAME PRG4 PRLHR PRLR PROK1 PROM1 PRR7 PSCA PTAFR PTH1R PTH2R PTK7 PYY QRFPR RAB26 RACK1 RAMP1 RAMP2 RAMP3 RAN RARA RBAK REEP3 REEP5 REEP6 RET RGS17 RGS2 RGS20 RHOA RHOC RHOD RIC3 RIGI RIPK2 RNF34 RNF41 RNF43 ROBO2 ROBO3 RSPO2 RSPO4 RTP1 RTP2 RTP3 RTP4 RYR1 RYR2 SAA1 SCRT2 SCTR SFRP1 SFRP2 SGK2 SGK3 SHH SKIL SLAMF7 SLC34A2 SLC39A6 SLC3A2 SLC44A4 SLIT1 SMS SNF8 SNTB1 SNX4 SNX6 SRA1 SSR1 SSR2 SSR3 SSR4 SSTR2 STAB1 STAT1 STIP1 STK3 STRN SURF4 SYNE4 SYT1 SYTL1 TAAR2 TAAR5 TAAR6 TAAR8 TAAR9 TAMALIN TBL1Y TFRC TGFB2 TINAG TLR1 TLR5 TLR7 TM4SF1 TMC1 TMED2 TMED9 TMEFF2 TNFRSF17 TNFSF8 TRAF2 TRAF4 TRH TRPC1 TRPC3 TRPC4 TRPC7 TSHB TUB TXK TYRO3 UBE3A UCN3 UNC5A UTS2B VAMP7 VAMP8 VCAM1 VCP VDR VEGFD VIP VIPR2 VTA1 WIPF2 WIPI1 WNT1 WNT2 WNT3 WNT5A WNT8B XCL1 XCL2 XIAP XPR1

Column: pone.0296511.s005.xlsx-BRCA_vs_Blood-HugoSymbol
Genes (804): AAGAB ACE ACHE ACKR1 ACKR2 ACKR3 ACKR4 ACVR1 ADA ADAM2 ADAM9 ADCY2 ADCY6 ADCY9 ADM2 ADRB1 ADRB2 ADRB3 AFP AGR3 AGRP AGTR1 AGTR2 AHR AHRR AIRE AJUBA AKAP5 ALCAM ANO2 ANPEP ANXA1 ANXA2 AP2B1 APOA1 APOBR APOC3 APOE ARC ARRB2 ASGR1 ASTL ATAD2 AXL AZIN2 B3GALT5 BANK1 BCAM BCAR3 BECN2 BEX3 BID BIRC3 BLK BMP10 BMP5 BMPR2 BMX BOK BTK BTLA C5AR1 C5AR2 CA6 CA9 CABP1 CALCA CALCR CALR CAPZB CASP4 CASP8 CASR CBLN1 CCKAR CCKBR CCL13 CCL14 CCL15 CCL19 CCL21 CCL23 CCL25 CCL27 CCL28 CCL5 CCL8 CCN1 CCN5 CCR1 CCR10 CCR2 CCR3 CCR6 CCR7 CCR9 CCRL2 CD163 CD180 CD19 CD1A CD1B CD1C CD1D CD2 CD209 CD22 CD24 CD244 CD248 CD27 CD276 CD28 CD33 CD37 CD38 CD3D CD3E CD3G CD48 CD5L CD6 CD69 CD70 CD79B CD80 CD81 CD86 CD8A CD8B CDH3 CDH6 CDON CEACAM5 CEACAM6 CFLAR CGB3 CHST4 CIB2 CLCN3 CLDN4 CLDN6 CLIC6 CMKLR2 CNIH2 CNIH3 CNOT6 CNPY3 CNR2 CNTFR COMP COPB2 COPG1 COPG2 CPEB3 CR1 CR1L CR2 CREB3 CRIPTO CRK CRY1 CSF1 CSF1R CSF3R CSN2 CSPG4 CXCL3 CXCL6 CXCL9 CXCR1 CXCR2 CXCR4 DAB2 DACT2 DAPK2 DBNL DCAF6 DCDC2 DCTN4 DCTN6 DDB1 DDR1 DDR2 DEDD2 DGKQ DHH DLG1 DLG2 DLK1 DLL1 DLL3 DLL4 DRD1 DRD2 DRD3 DRD5 DTNA ECE2 EDA EDN1 EDN2 EDN3 EDNRA EDNRB EFNA1 EFNA2 EFNA3 EFNA4 EFNA5 EFNB1 EFNB2 EFNB3 EFR3A EFR3B EGFR ENAH ENG ENPP3 ENY2 EPCAM EPGN EPHA1 EPHA2 EPHA3 EPHA4 EPHA6 EPHA7 EPHA8 EPHB1 EPHB2 EPHB3 EPHB4 EPOR EPS8 ERBB2 ERBB3 ERBB4 EYA4 F3 FABP4 FAP FBLN5 FBN1 FCAR FCER2 FCHO1 FCRL1 FCRL2 FCRL3 FCRL4 FCRL5 FEM1B FER FES FFAR1 FFAR2 FFAR3 FFAR4 FGF1 FGF10 FGF19 FGF2 FGF20 FGF23 FGF3 FGF4 FGF5 FGF7 FGF8 FGFR1 FGFR2 FGFR3 FGFR4 FGR FKBP3 FKBP4 FKBP5 FLII FLRT3 FLT3 FOLH1 FOLR1 FPR1 FPR2 FPR3 FRS2 FSHB FSHR FUT3 FXYD5 FYN FZD1 FZD10 FZD3 FZD4 FZD5 FZD6 FZD7 FZD8 FZD9 GAB1 GAB2 GALR2 GAS6 GDF2 GDF6 GGA3 GHRL GIP GIPC3 GIPR GLP1R GLP2R GLRA3 GLRB GNA11 GNA14 GNA15 GNAI1 GNAI2 GNAT3 GPC1 GPC3 GPM6A GPNMB GPR12 GPR18 GPR26 GPR31 GPR32 GPR34 GPR35 GPR37 GPR39 GPR4 GPR52 GPR55 GPR6 GPR61 GPR62 GPR78 GPR84 GPR87 GPSM1 GPX1 GRAP GRB2 GREB1 GRHL2 GRIA1 GRIA2 GRIA3 GRIA4 GRID1 GRID2 GRIK1 GRIK2 GRIK3 GRIP1 GRIP2 GRK4 GRK5 GRK6 GRM3 GRM4 GRM6 GRM7 GRM8 GRP GRPR GULP1 HAP1 HCAR1 HCAR2 HCAR3 HCK HCST HEBP1 HGF HMGB2 HMOX1 HPSE HRG HRH1 HRH2 HRH4 HYOU1 IAPP ICAM3 IFT43 IGF1R IGF2 IGSF1 IL17C IL1B IL1R2 IL21R IL23A IL2RB IL2RG IL33 IL3RA IL4 IL5RA ILDR1 INSL3 INSL5 INSR IPO4 IPO7 IPO9 IRF1 IRF7 IRS4 ITGAV ITK ITPR1 ITPR2 IVD JAG1 JAK2 JAK3 JAML KCND2 KCNJ6 KCNK1 KCNK2 KCNQ1 KCNQ2 KCNQ3 KCNQ4 KCNT1 KCNT2 KDR KISS1 KIT KLK14 KLRB1 KLRD1 KLRF1 KLRG1 KLRG2 KNG1 L1CAM LAIR1 LAMP3 LAT LCK LEP LEPR LGI1 LGR4 LGR5 LIFR LIME1 LIMS2 LIN7A LIN7C LINGO1 LMTK3 LPAR1 LPAR2 LPAR3 LPAR4 LRP1 LRRC15 LRRC4 LRRK2 LTK LY6H LY75 LY9 LYN LYNX1 LYPD1 LYPD3 LYPD6 MAGI2 MAL MARCO MC3R MC4R MC5R MCHR1 MED1 MED13 MED16 MED24 MET MIB1 MIB2 MPDZ MRAP MRAP2 MS4A1 MS4A3 MSLN MSMB MSRB3 MST1R MT1A MTX3 MUC1 MUC16 MUC4 MUC5AC MUSK MYD88 MYH14 MYO6 NCAM1 NCOA5 NECTIN4 NENF NET1 NEU2 NGF NLGN2 NLRC3 NLRP3 NMB NMBR NMS NMU NMUR1 NMUR2 NOS3 NOTCH3 NOTUM NPAS2 NPB NPFF NPS NPSR1 NPTX1 NPTXR NPW NPY NPY1R NPY2R NPY4R NPY5R NR0B1 NR0B2 NR1H2 NR2E3 NR2F6 NR5A2 NRBF2 NRG2 NRG3 NRIP1 NRP1 NRP2 NRROS NSF NSG1 NT5E NTRK2 NXPH1 NXPH2 NXPH4 OPHN1 OSMR OTOF OXER1 OXGR1 P2RX1 P2RX2 P2RY4 P2RY6 P2RY8 PAGR1 PAK4 PAK5 PALM PAQR5 PAQR6 PAQR9 PDGFC PDYN PEA15 PENK PER1 PER2 PER3 PEX19 PEX5 PIDD1 PILRA PILRB PLA1A PLAC1 PLCB1 PLCB2 PLCE1 PLCG2 PLCL1 PLIN3 PMEL PNOC PODXL PRAME PREX2 PRLHR PRLR PROK1 PROK2 PROM1 PROX1 PRR7 PSCA PTAFR PTH1R PTH2R PTK7 PVR PYY QRFPR RAB26 RAB7B RAF1 RAMP1 RAMP2 RAMP3 RAPSN RARA RARB RARG RBAK REEP1 REEP2 REEP3 REEP5 REEP6 RELN RET RGMB RGS1 RGS2 RGS20 RHOC RHOD RIGI RNF43 ROBO1 ROBO2 ROBO4 ROR1 ROR2 RORA RSPO1 RSPO3 RSPO4 RTP1 RTP2 RTP3 RTP4 RXFP1 RXFP2 RXRG S1PR3 S1PR4 S1PR5 SAA1 SCRT2 SDC1 SFRP1 SFRP2 SGK2 SGK3 SHB SHC1 SHC2 SHC3 SHH SKIL SLAMF6 SLAMF7 SLC34A2 SLC39A6 SLC44A4 SLIT1 SLIT2 SLIT3 SLITRK6 SMO SMS SNTA1 SNTG2 SNX3 SNX4 SOCS3 SP100 SRA1 SRR SSR3 SSTR2 STAB1 STEAP1 STK3 STK4 STX4 STYK1 SYNE4 SYT1 SYTL1 TAAR1 TAAR2 TAAR5 TAAR6 TAAR8 TAAR9 TACSTD2 TAF4 TAMALIN TARM1 TEC TEK TGFA TGFB1 TGFB2 TINAG TLR1 TLR2 TLR3 TLR4 TLR5 TLR7 TLR8 TLR9 TM4SF1 TMC1 TMC8 TMED2 TMEFF2 TNFRSF17 TNFRSF8 TNFSF8 TPBG TRADD TRAF4 TRH TRIO TRIP6 TRPC1 TRPC3 TRPC4 TRPC5 TRPC6 TRPV1 TSHB TUB TULP3 TWSG1 TXK TYRO3 UBE3A UCN2 UCN3 UFL1 UNC5B UNC5C USH1C UTS2 UTS2B VAMP8 VASP VCAM1 VEGFC VEGFD VIPR2 VTA1 WASF1 WASF2 WASF3 WASHC1 WBP2 WDR19 WDR35 WFS1 WHRN WNT1 WNT11 WNT16 WNT2 WNT2B WNT3 WNT3A WNT4 WNT5A WNT5B WNT6 WNT7A WNT7B WNT9A WNT9B WWP2 XCL1 XCL2 XIAP XK XPR1

Column: pone.0296511.s005.xlsx-BRCA_vs_BloodVessel-HugoSymbol
Genes (674): AAGAB ACE ACKR1 ACKR2 ACKR3 ACKR4 ADAM2 ADM2 ADRB1 ADRB3 AFP AGR3 AGRP AGTR1 AGTR2 AHR AHRR AIRE AKAP5 ANPEP AP2B1 AP2S1 APH1A APOB APOBR APOE ARRB1 ASTL ASXL2 ATAD2 AXL AZIN2 B3GALT5 BANK1 BCAR3 BCL10 BECN2 BFAR BID BIRC2 BIRC3 BLK BMP10 BMP5 BMX BOK BTK BTLA C1QBP C5AR2 CA6 CA9 CABP1 CALCA CALCB CALCR CALR CASP8 CAV3 CCKAR CCKBR CCL1 CCL14 CCL15 CCL16 CCL20 CCL23 CCL25 CCL28 CCL5 CCL8 CCN1 CCN5 CCR1 CCR10 CCR2 CCR3 CCR4 CCR5 CCR6 CCR7 CCR8 CCRL2 CD163 CD180 CD19 CD1A CD1B CD1C CD2 CD22 CD24 CD27 CD276 CD36 CD37 CD3D CD3E CD3G CD4 CD44 CD46 CD48 CD5L CD6 CD70 CD74 CD79B CD80 CD86 CD8A CD8B CDH3 CDH6 CDON CEACAM5 CEACAM6 CGB3 CHST4 CLCN3 CLDN18 CLDN4 CLDN6 CLIC6 CMKLR2 CNIH2 CNIH3 CNIH4 CNOT1 CNOT6 CNOT9 CNPY3 CNR1 CNR2 COPA COPB2 COPE COPG1 COPG2 COPZ1 CORT CR1L CR2 CRHBP CRYM CSN2 CSPG4 CTLA4 CXCL2 CXCL3 CXCL5 CXCL6 CXCL9 CXCR3 CXCR4 CXCR6 DAPK2 DAXX DCAF6 DCDC2 DCTN4 DCTN5 DDB1 DDR1 DDR2 DHX58 DLG2 DLK1 DLL3 DOCK3 DRD2 DRD5 DTNA ECE2 EDA EDAR EDF1 EDN2 EDN3 EFNA1 EFNA2 EFNA3 EFNA4 EFNB3 EFR3B ENG ENPP3 ENY2 EPCAM EPHA3 EPHA5 EPHA7 EPHA8 EPHB2 EPHB3 EPHB4 EPOR EPS8 ERBB2 ERBB3 ERBB4 ERBIN ESPN EVL FADD FAP FBLN5 FCAR FCER2 FCHO1 FCRL1 FCRL2 FCRL3 FCRL4 FCRL5 FFAR1 FFAR2 FFAR4 FGF1 FGF10 FGF19 FGF2 FGF21 FGF23 FGF3 FGF4 FGF5 FGF7 FGF8 FGFR2 FGFR3 FGFR4 FKBP3 FKBP4 FKBP5 FLNA FLRT3 FLT3 FOLH1 FOLR1 FPR3 FRS2 FSHB FSHR FUT3 FXYD5 FZD10 FZD6 FZD7 FZD9 GALP GAS6 GDF6 GGA2 GHSR GIP GIPR GLP1R GLP2R GLRA2 GLRA3 GNA13 GNA14 GNA15 GNAI3 GNAT3 GPC2 GPHA2 GPHB5 GPM6A GPR12 GPR17 GPR18 GPR26 GPR31 GPR37 GPR39 GPR55 GPR6 GPR63 GPR78 GPR84 GPR87 GRAP GRB2 GREB1 GRHL2 GRIA1 GRIA4 GRIK1 GRIK3 GRIK4 GRIK5 GRIP1 GRIP2 GRK5 GRK6 GRM4 GRM5 GRM7 GRM8 GRP GRPR GSAP GULP1 HAP1 HCAR1 HCAR2 HCAR3 HCK HCST HEBP1 HELZ2 HGF HMGB2 HMOX1 HRH1 HRH2 HRH3 HYOU1 IAPP ICAM1 ICAM3 IFIH1 IGF1R IGF2 IGSF1 IL17C IL1B IL1R2 IL21R IL23A IL2RA IL2RB IL2RG IL3 IL33 IL4 IL5RA ILDR1 INSL3 IPO4 IPO9 IRF1 IRF7 IRF9 IRS4 ITK ITPR1 ITPR2 ITPR3 IVD JAG1 JAK2 KAT6A KCNA1 KCNA2 KCND2 KCNJ6 KCNK1 KCNK2 KCNQ1 KCNQ2 KCNQ3 KCNQ4 KCNT1 KCNT2 KCP KCTD8 KISS1 KIT KLK14 KLRB1 KLRF2 KLRG1 KLRG2 LAIR1 LAMP2 LAMP3 LAT LCK LEP LGI1 LGR6 LIMS2 LIN7A LIN7C LINGO1 LMTK3 LPAR1 LPAR2 LPAR3 LPAR5 LRP1 LRRC15 LRRC4 LRRK2 LY6E LY6H LY75 LY9 LYN LYNX1 LYPD1 LYPD3 LYPD6 MAGI2 MASP1 MC3R MC4R MCHR1 MCHR2 MED1 MED13 MED24 MERTK MET MIB2 MMRN1 MPDZ MRAP2 MS4A1 MS4A7 MSLN MSMB MSRB3 MST1R MT1A MUC1 MUC16 MUC4 MUC5AC MUSK MYD88 MYH14 MYO6 NCAM1 NCOA2 NCOA4 NCOA5 NCOA6 NECTIN4 NENF NETO2 NEU1 NGF NLRC3 NLRP9 NMBR NMU NOTCH3 NOTUM NPFF NPS NPSR1 NPTX1 NPW NPY NPY1R NPY2R NPY4R NR0B1 NR0B2 NR2E3 NR2F6 NR4A1 NR4A2 NR5A2 NRBF2 NRG1 NRIP1 NRIP2 NSF NSG1 NT5E NUCLEOLIN NXPH1 NXPH2 NXPH4 OLR1 OPHN1 OTOF OXGR1 P2RX1 P2RX2 P2RX4 P2RX6 P2RX7 P2RY2 P2RY8 PAK4 PAQR5 PAQR6 PAQR8 PATE4 PDYN PER1 PEX19 PHB2 PLAC1 PLCB1 PLCE1 PLCG2 PMEL PNOC PODXL PPID PRAME PRG4 PRLHR PRLR PROK1 PROK2 PROM1 PRR7 PSCA PTAFR PTH1R PTH2R PTK7 PYY QRFPR RAB26 RACK1 RAMP1 RAMP2 RAMP3 RAN RAPSN RARA RBAK REEP4 REEP5 REEP6 REPS1 RET RFFL RGMB RGS17 RGS20 RHOD RIC3 RIGI RIPK2 RNF34 RNF43 ROBO2 ROBO3 ROR1 ROR2 RSPO2 RTP1 RTP2 RTP3 RTP4 RXFP1 RXFP2 RYR1 RYR2 S1PR2 S1PR3 S1PR4 S1PR5 SAA1 SCRT2 SDC1 SFRP1 SFRP2 SGK3 SHB SHH SKIL SLAMF6 SLAMF7 SLC34A2 SLC39A6 SLC3A2 SLC44A4 SLIT1 SLIT3 SLITRK6 SMO SMS SNTA1 SNTG1 SNX27 SNX4 SRR SSR1 SSR2 SSR3 SSR4 SSTR2 STAB1 STAB2 STAT1 STIP1 STK4 STRN STYK1 SURF4 SYNE4 SYT1 SYTL1 TAAR1 TAAR6 TACSTD2 TAF10 TAMALIN TBK1 TFRC TGFA TGFB2 TLR1 TLR3 TLR5 TLR7 TLR8 TM4SF1 TMC1 TMC8 TMED2 TMED9 TMEFF2 TMIE TNFRSF17 TNFSF8 TPBG TRAF2 TRAF4 TRH TRPC1 TRPC4 TRRAP TSHB TSHR TYRO3 UBE3A UCN3 UNC5A UNC5B USH1C UTS2B VAMP8 VCP VDR VEGFC VIP VIPR2 VPS4B VPS52 VPS53 VTA1 WASF3 WHRN WIPF2 WIPI1 WNT2 WNT3 WNT3A WNT4 WNT5A WNT5B WNT6 WNT7A WNT7B WNT8B WNT9A WWP2 XCL1 XCL2 XCR1 XIAP XPR1

Column: pone.0296511.s005.xlsx-BRCA_vs_BoneMarrow-HugoSymbol
Genes (781): ABCA1 ACE ACKR1 ACKR2 ACKR3 ACKR4 ADAM2 ADAM9 ADCY2 ADCY6 ADCY9 ADM2 ADRB1 ADRB2 ADRB3 AFP AGR3 AGTR1 AGTR2 AHR AJUBA AKAP5 ALCAM AMHR2 ANO2 ANPEP ANXA1 ANXA2 AP2A2 APH1A APOA1 APOB APOC3 APOE ARC ARRB2 ASTL AXL AZIN2 B3GALT5 BAD BAG3 BANK1 BCAM BCAR3 BECN2 BEX3 BIRC3 BLK BMP10 BMP3 BMP5 BMP6 BMPR2 BOK BTK BTLA C5AR1 C5AR2 CA6 CABP1 CALCA CALCB CALCR CASP4 CASR CAV3 CBLN1 CCKAR CCKBR CCL13 CCL14 CCL15 CCL16 CCL19 CCL20 CCL21 CCL23 CCL25 CCL28 CCL5 CCL8 CCN1 CCN5 CCR1 CCR10 CCR2 CCR3 CCR4 CCR5 CCR6 CCR7 CCR8 CD163 CD180 CD1A CD1B CD1C CD1D CD2 CD209 CD24 CD244 CD248 CD27 CD276 CD28 CD33 CD36 CD38 CD3D CD3E CD3G CD4 CD44 CD48 CD6 CD69 CD74 CD79B CD80 CD81 CD86 CD8A CD8B CD99 CDH3 CDH6 CDON CEACAM5 CEACAM6 CGB3 CHMP3 CHMP6 CHST4 CIB2 CLDN18 CLDN4 CLDN6 CLIC6 CLN5 CMKLR2 CNIH2 CNIH3 CNPY3 CNR2 CNTFR COMP CPEB3 CR1L CR2 CRADD CREB3 CRHBP CRIPTO CRK CRY1 CRYM CSF1 CSF1R CSF3R CSN2 CSPG4 CTLA4 CXCL3 CXCL5 CXCL6 CXCL9 CXCR3 CXCR4 CXCR5 CXCR6 DACT2 DAPK1 DAPK2 DBNL DCDC2 DCTN1 DCTN3 DDR1 DDR2 DHH DHX58 DLK1 DLL1 DLL4 DMXL2 DOCK3 DRD1 DRD2 DRD3 DRD5 DTNA ECE1 EDA EDAR EDF1 EDN1 EDN2 EDN3 EDNRA EDNRB EFNA1 EFNA3 EFNA4 EFNA5 EFNB1 EFNB2 EFNB3 EFR3A EFR3B EGFR ENAH ENG ENPP3 ENPP4 EPCAM EPHA1 EPHA2 EPHA3 EPHA4 EPHA5 EPHA6 EPHA7 EPHA8 EPHB1 EPHB2 EPHB3 EPS8 ERBB2 ERBB3 ERBB4 ESPN EVL EYA4 F3 FABP4 FADD FAF1 FAP FBLN5 FBN1 FCER2 FCHO1 FCRL1 FCRL2 FCRL3 FCRL4 FCRL5 FES FFAR2 FFAR3 FFAR4 FGF1 FGF10 FGF19 FGF20 FGF3 FGF4 FGF5 FGF6 FGF7 FGF8 FGF9 FGFR1 FGFR2 FGFR3 FGR FKBP4 FLRT3 FLT3 FOLH1 FOLR1 FOLR2 FPR1 FPR3 FRS2 FSHB FSHR FUT3 FYN FZD1 FZD10 FZD2 FZD3 FZD4 FZD5 FZD6 FZD7 FZD8 FZD9 GAB1 GALP GALR1 GALR2 GAS6 GDF2 GDF6 GHRHR GHSR GIPR GLP1R GLP2R GLRA1 GLRA2 GLRA3 GLRB GNA11 GNA14 GNA15 GNAI1 GNAI2 GNAQ GNAT3 GNB5 GPC1 GPC3 GPER1 GPM6A GPNMB GPR12 GPR17 GPR18 GPR26 GPR3 GPR31 GPR32 GPR34 GPR35 GPR37 GPR39 GPR4 GPR52 GPR6 GPR61 GPR62 GPR63 GPR84 GPR87 GPX1 GRAP GREB1 GRHL2 GRIA1 GRIA2 GRIA3 GRIA4 GRID1 GRID2 GRIK1 GRIK2 GRIK3 GRIK4 GRIK5 GRIP1 GRK5 GRM1 GRM2 GRM4 GRM5 GRM6 GRM7 GRM8 GRP GRPR GSAP HAP1 HCAR1 HCAR2 HCAR3 HCK HCST HEBP1 HELZ2 HGF HMGB2 HMOX1 HPSE HRH1 HRH2 HRH3 IAPP IFIH1 IFT43 IGF1R IGF2 IGSF1 IHH IL17C IL1B IL1R1 IL1R2 IL21R IL23A IL2RA IL2RB IL3 IL33 IL3RA ILDR1 INSL3 INSL5 INSR IRF1 IRF7 IRF9 IRS4 ITGAV ITK ITPR2 IVD JAG1 JAK2 JAK3 JAML KCNA1 KCNA2 KCND2 KCNJ6 KCNK1 KCNK2 KCNQ1 KCNQ3 KCNQ4 KCTD8 KDR KISS1 KIT KLK14 KLRB1 KLRD1 KLRF1 KLRF2 KLRG2 KNG1 L1CAM LAIR1 LAMP1 LAMP3 LAT LCK LDLR LEP LEPR LGI1 LGR5 LGR6 LIFR LIMS1 LIMS2 LIN7A LPAR1 LPAR3 LPAR4 LPAR5 LPAR6 LRP1 LRRC15 LRRC4 LRRK2 LTK LY6E LY6H LY75 LY9 LYN LYNX1 LYPD1 LYPD3 LYPD6 MAGI2 MAL MAML3 MARCO MASP1 MC3R MC4R MCHR1 MERTK MET MMRN1 MOAP1 MPDZ MRAP2 MS4A1 MS4A3 MS4A7 MSLN MSMB MSRB3 MST1R MT1A MTX3 MUC1 MUC16 MUC5AC MUSK MYH14 MYO6 MYO7A NCAM1 NCOA2 NCOA5 NCOA6 NCOA7 NECTIN4 NENF NGF NLRC3 NLRP3 NMB NMBR NMS NMU NOS3 NOTCH3 NOTUM NPAS2 NPFF NPS NPSR1 NPTN NPTX1 NPTXR NPW NPY NPY1R NPY2R NPY4R NPY5R NR0B1 NR1H4 NR2E3 NR4A1 NR4A2 NR5A2 NRG1 NRG2 NRG3 NRG4 NRIP1 NRIP2 NRP1 NRP2 NSG1 NT5E NTRK1 NTRK2 NXPH1 NXPH2 NXPH4 OLR1 OPHN1 OSMR OTOF OXER1 OXGR1 P2RX1 P2RX2 P2RX4 P2RX6 P2RX7 P2RY1 P2RY2 P2RY4 P2RY6 P2RY8 PAGR1 PAK4 PAK5 PALM PAQR5 PAQR6 PAQR9 PATE4 PDGFC PEA15 PENK PER2 PEX5 PICK1 PIDD1 PILRA PLA1A PLAC1 PLCB1 PLCE1 PLCL1 PNOC PODXL PORCN PPARG PRAME PREX2 PRG4 PRLHR PRLR PROK1 PROK2 PROM1 PROX1 PSCA PTAFR PTH1R PTK7 PYY QRFPR RAB21 RAB26 RAB7B RAMP1 RAMP2 RAMP3 RAN RAPSN RARA RARB RARG REEP1 REEP2 REEP3 REEP5 RELN RET RGMB RGS1 RGS2 RGS20 RHOD RIC3 RIGI RNF43 ROBO1 ROBO2 ROBO3 ROBO4 ROR1 RORA RSPO1 RSPO3 RSPO4 RTP1 RTP2 RTP3 RTP4 RXFP1 RXFP2 RXRG S1PR1 S1PR2 S1PR3 S1PR4 S1PR5 SAA1 SCRT2 SCTR SDC1 SFRP1 SFRP2 SGK2 SGK3 SHB SHC2 SHC3 SHH SIAH1 SKIL SLAMF7 SLC34A2 SLC39A6 SLC44A4 SLIT1 SLIT2 SLIT3 SLITRK6 SMO SNTB1 SNTG1 SNTG2 SNX17 SNX27 SOCS3 SP100 SRC SSR2 SSR4 SSTR2 STAB1 STAM2 STAT1 STEAP1 STK3 STRC STX4 STYK1 SYNE4 SYT1 SYTL1 TAAR1 TAAR6 TACSTD2 TAMALIN TBL1Y TBP TEC TECTA TEK TFRC TGFA TGFB1 TGFB2 TINAG TLR1 TLR2 TLR3 TLR4 TLR5 TLR7 TLR8 TLR9 TM4SF1 TMC1 TMED2 TMIE TNFRSF17 TNFRSF8 TNFSF8 TPBG TRAF5 TRH TRIO TRPC3 TRPC4 TRPC5 TRPC6 TRPC7 TRPV1 TSHR TUB TYRO3 UCN2 UCN3 UNC5A UNC5B UNC5C USH1C UTS2B VAMP8 VCAM1 VDR VEGFA VEGFC VEGFD VIPR1 VIPR2 VPS4B VPS53 WASF2 WASF3 WFS1 WIPF2 WIPI1 WNT1 WNT11 WNT2 WNT2B WNT3A WNT4 WNT5A WNT6 WNT7A WNT7B WNT8A WNT8B WNT9A WNT9B XCL1 XCL2 XCR1 XK ZMIZ2

Column: pone.0296511.s005.xlsx-BRCA_vs_Brain-HugoSymbol
Genes (743): AAGAB ACE ACHE ACKR2 ACKR3 ACKR4 ACTN4 ACVR1 ADAM2 ADAM9 ADCY2 ADM2 ADRB1 AFP AGR3 AGRP AGTR1 AHR AIRE AJUBA AKAP5 ALCAM AMHR2 ANPEP ANXA1 ANXA2 APH1A APOB APOBR APOC3 APOE ARC ASGR1 ASXL2 ATAD2 AZIN2 B3GALT5 BCAM BCAR3 BCL10 BECN2 BEX3 BFAR BIRC3 BLK BMP10 BMP5 BMX BRS3 BTK BTLA C5AR1 C5AR2 CA6 CA9 CABP1 CALCB CALR CAPZB CASP4 CASP8 CASR CAV3 CBLN1 CCKAR CCKBR CCL13 CCL14 CCL15 CCL16 CCL19 CCL20 CCL21 CCL23 CCL27 CCL28 CCL5 CCL8 CCN1 CCN5 CCR1 CCR10 CCR2 CCR3 CCR4 CCR5 CCR6 CCR7 CCR8 CCRL2 CD163 CD180 CD19 CD1A CD1B CD1C CD1D CD2 CD209 CD22 CD24 CD244 CD248 CD27 CD276 CD28 CD36 CD37 CD3D CD3E CD3G CD4 CD44 CD46 CD48 CD6 CD69 CD70 CD74 CD79B CD80 CD86 CD8A CD8B CD99 CDH3 CDH6 CEACAM5 CEACAM6 CHST4 CLDN4 CLDN6 CLIC6 CMKLR2 CNIH2 CNIH4 CNOT1 CNOT6 CNOT9 CNPY3 CNR1 CNR2 CNTFR COMP COPA COPB2 COPG1 COPG2 COPZ1 CORT CPEB3 CR1 CR1L CR2 CRHBP CRIPTO CRYM CSF1 CSN2 CTLA4 CXCL6 CXCL9 CXCR3 CXCR4 CXCR5 CXCR6 DAB2 DACT2 DAXX DCAF6 DCDC2 DDB1 DDB2 DDR1 DDX3X DEDD DGKQ DHX58 DLG2 DLG4 DLK1 DLL1 DLL3 DOCK3 DRD1 DRD2 DRD3 DRD4 DRD5 DTNA ECE1 ECE2 EDAR EDN2 EDNRA EDNRB EFNA1 EFNA2 EFNA4 EFNA5 EFNB1 EFNB3 EFR3B EGFR ENAH ENG ENPP3 ENY2 EPCAM EPGN EPHA1 EPHA2 EPHA3 EPHA4 EPHA5 EPHA6 EPHA7 EPHB1 EPHB3 EPHB4 ERBB2 ERBB3 ESPN F3 FABP4 FADD FAP FBLN5 FBN1 FCAR FCER2 FCHO1 FCRL1 FCRL2 FCRL3 FCRL4 FCRL5 FFAR1 FFAR2 FGF1 FGF10 FGF2 FGF20 FGF21 FGF23 FGF3 FGF4 FGF5 FGF7 FGF8 FGF9 FGFR3 FGFR4 FKBP4 FKBP5 FLII FLNA FOLH1 FOLR1 FOLR2 FPR3 FRS2 FRS3 FSHB FSHR FUT3 FXYD5 FYN FZD1 FZD2 FZD4 FZD6 FZD7 FZD8 FZD9 GALP GALR1 GALR3 GDF11 GDF2 GHRHR GIP GIPC3 GLP2R GLRA1 GLRA2 GLRB GNA13 GNA15 GNAI1 GNAI3 GNAT3 GNB5 GPC3 GPER1 GPHA2 GPHB5 GPM6A GPNMB GPR12 GPR17 GPR18 GPR3 GPR31 GPR32 GPR35 GPR37 GPR39 GPR45 GPR52 GPR6 GPR61 GPR62 GPR63 GPR78 GPR84 GPR87 GPSM1 GPX1 GREB1 GRHL2 GRIA1 GRIA2 GRIA3 GRIA4 GRID1 GRID2 GRIK1 GRIK2 GRIK4 GRIK5 GRIP1 GRIP2 GRK4 GRM1 GRM2 GRM3 GRM4 GRM5 GRM6 GRM7 GRM8 GRP GRPR HAP1 HCAR1 HCAR2 HCAR3 HCK HCST HEBP1 HELZ2 HMGB2 HMOX1 HPSE HRH2 HRH3 HYOU1 IAPP ICAM1 ICAM3 IFIH1 IGF1R IGF2 IHH IL1R1 IL21R IL23A IL2RA IL2RB IL2RG IL5RA ILDR1 INSL3 INSL5 INSR IPO4 IPO7 IRF1 IRF7 IRF9 IRS4 ITGAV ITK ITPR2 ITPR3 JAG1 JAML KAT2A KAT6A KCNA1 KCNA2 KCND2 KCNJ6 KCNQ1 KCNQ2 KCNQ3 KCNQ4 KCNT1 KCNT2 KCTD8 KDR KLK14 KLRB1 KLRD1 KLRF2 KLRG2 L1CAM LAIR1 LAMP1 LAMP3 LCK LDLR LEP LGI1 LGR6 LIME1 LIMS1 LIMS2 LIN7B LINGO1 LMTK3 LPAR1 LPAR2 LPAR6 LRRC15 LRRC4 LTK LY6E LY6H LY75 LY9 LYN LYNX1 LYPD1 LYPD3 LYPD6 MADD MAGI2 MAL MARCO MASP1 MC1R MC3R MC4R MCHR1 MCHR2 MED1 MED13 MED14 MERTK MET MIB2 MMRN1 MOAP1 MRAP2 MS4A1 MS4A3 MS4A7 MSLN MSMB MST1R MUC1 MUC16 MUC4 MUC5AC MUSK MYD88 MYLIP MYO6 NCAM1 NCK1 NCOA2 NCOA4 NCOA5 NECTIN4 NET1 NEU1 NEU2 NLGN2 NLRP9 NMS NMU NMUR2 NOTCH3 NPB NPFF NPS NPSR1 NPTX1 NPTXR NPW NPY NPY1R NPY5R NR2F6 NR5A2 NRBF2 NRG2 NRG3 NRG4 NRIP1 NRIP2 NRP1 NRP2 NRROS NSF NSG1 NTRK1 NTRK2 NUCLEOLIN NXPH2 OPHN1 OPN5 OSMR OTOF OXGR1 P2RX4 P2RX6 P2RX7 P2RY1 P2RY2 P2RY4 P2RY6 P2RY8 PAK4 PAK5 PALM PAQR5 PAQR6 PAQR8 PAQR9 PATE4 PDGFC PDYN PEA15 PENK PER1 PHB2 PICK1 PIDD1 PILRB PLAC1 PLCB1 PLCB3 PLCG2 PLCL1 PLIN3 PMEL PNOC PNRC2 PPARG PRAME PREX2 PRG4 PRLHR PRLR PROK1 PROK2 PROM1 PROX1 PRR7 PSCA PTAFR PTH1R PTK7 PYY RAB26 RAB7B RACK1 RAMP1 RAMP2 RAMP3 RARA RARG REEP1 REEP2 REEP3 REEP4 REEP6 RELN RET RGS17 RGS20 RHOA RHOC RHOD RIC3 RIGI RIPK1 RIPK2 RNF43 ROBO3 ROR1 ROR2 RSPO1 RSPO2 RSPO4 RTP1 RTP3 RTP4 RXFP1 RXFP2 RXRG RYR1 RYR2 S1PR1 S1PR2 S1PR3 S1PR4 S1PR5 SAA1 SCRT2 SCTR SDC1 SFRP1 SFRP2 SGK2 SGK3 SHB SHC1 SHC2 SHC3 SHH SIN3A SKIL SLAMF6 SLAMF7 SLC34A2 SLC39A6 SLC44A4 SLIT1 SLIT3 SLITRK6 SMO SMS SNTA1 SNTB2 SNTG1 SNX2 SNX4 SOCS3 SP100 SRC SSR1 SSR2 SSR3 SSR4 STAB2 STAM2 STAT1 STEAP1 STK3 STK4 STRC SURF4 SYNE4 SYT1 TAAR1 TAAR2 TAAR5 TAAR6 TAAR8 TAAR9 TACSTD2 TAMALIN TARM1 TBK1 TEC TECTA TFRC TGFB1 TINAG TLR1 TLR2 TLR3 TLR5 TLR7 TLR8 TM4SF1 TMC1 TMC8 TMED2 TMED9 TMEFF2 TMIE TNFRSF17 TNFSF8 TNPO1 TPBG TRADD TRAF2 TRAF4 TRAF5 TRH TRIP4 TRIP6 TRPC1 TRPC3 TRPC4 TRPC5 TRPC6 TRPC7 TSHB TUB TWSG1 TXK TYRO3 UCN3 UNC5A USH1C VAMP8 VASP VCAM1 VCP VDR VEGFA VEGFC VIP VPS4B VPS54 WASF1 WASF2 WASF3 WBP2 WIPI1 WNT1 WNT11 WNT16 WNT2 WNT3A WNT4 WNT5A WNT7A WNT7B WNT8A WNT9A WNT9B XCL1 XCL2 XCR1 XK XPR1
